Paper: PMC7300007
Source: Rummagene, which extracts columns of genes from supplementary tables. Genes are given as human symbols even where the study used another organism, and not in the table's order.

Column: 41598_2020_66902_MOESM3_ESM.xlsx-HALLMARK_INTERFERON_ALPHA_RESPO-ID_HALLMARK_INTERFERON_ALPHA_RESPONSE_Name_interferon_alpha_response; 41598_2020_66902_MOESM3_ESM.xlsx-HALLMARK_INTERFERON_ALPHA_RESPO-Unnamed_1
Caption: MS IDO1 abundance identified an entirely different set of proteotypes (Fig. 4; Supplementary Dataset **3**)  Supplementary information 3
Genes (40): LAP3 IFI35 PSMB8 IFI44 HLA-C GBP2 ISG15 PSMB9 TRIM26 SAMD9L EIF2AK2 CMTR1 IFIT2 CASP1 B2M NUB1 TAP1 ISG20 STAT2 IFIH1 BST2 GBP4 PSME2 DDX60 TRIM25 PARP9 UBA7 RNF31 CMPK2 MX1 NMI OGFR PARP14 WARS1 PLSCR1 IRF9 SAMD9 IFIT3 PSME1 UBE2L6

Column: 41598_2020_66902_MOESM3_ESM.xlsx-HALLMARK_INTERFERON_GAMMA_RESPO-ID_HALLMARK_INTERFERON_GAMMA_RESPONSE_Name_interferon_gamma_response; 41598_2020_66902_MOESM3_ESM.xlsx-HALLMARK_INTERFERON_GAMMA_RESPO-Unnamed_1
Caption: MS IDO1 abundance identified an entirely different set of proteotypes (Fig. 4; Supplementary Dataset **3**)  Supplementary information 3
Genes (60): UBE2L6 IFI35 RNF213 LCP2 MTHFD2 LATS2 RIGI TRIM25 PLSCR1 IFIH1 SAMD9L HLA-DRB1 CD38 TNFAIP2 RNF31 B2M PTPN2 SAMHD1 IFIT1 PARP14 CMTR1 PSMB8 OAS2 IFIT2 PTPN1 IFI44 OGFR TAPBP LAP3 ITGB7 GZMA PML STAT3 BST2 IFIT3 ISG20 EIF2AK2 IRF9 IDO1 DDX60 HLA-A TAP1 STAT1 STAT2 NMI OAS3 HLA-B CMPK2 PSME2 MX1 PSMB2 WARS1 PSME1 PSMB10 ISG15 PSMB9 CASP1 HLA-G TRIM26 GBP4

Column: 41598_2020_66902_MOESM3_ESM.xlsx-HALLMARK_IL6_JAK_STAT3_SIGNALIN-ID_HALLMARK_IL6_JAK_STAT3_SIGNALING_Name_IL6_STAT3_signaling_during_acute_phase_response; 41598_2020_66902_MOESM3_ESM.xlsx-HALLMARK_IL6_JAK_STAT3_SIGNALIN-Unnamed_1
Caption: MS IDO1 abundance identified an entirely different set of proteotypes (Fig. 4; Supplementary Dataset **3**)  Supplementary information 3
Genes (14): STAM2 STAT3 CXCL13 PLA2G2A BAK1 GRB2 CD14 IRF9 STAT1 STAT2 HAX1 PTPN2 PTPN1 CD38

Column: 41598_2020_66902_MOESM3_ESM.xlsx-HALLMARK_MYOGENESIS_2-ID_HALLMARK_MYOGENESIS_Name_muscle_differentiation; 41598_2020_66902_MOESM3_ESM.xlsx-HALLMARK_MYOGENESIS_2-Unnamed_1
Caption: MS IDO1 abundance identified an entirely different set of proteotypes (Fig. 4; Supplementary Dataset **3**)  Supplementary information 3
Genes (47): APOD TNNC1 MYOM2 CRAT SGCG ACSL1 APP SYNGR2 ENO3 HSPB2 ANKRD2 MAPK12 TNNT2 AEBP1 MYOM1 NCAM1 CAMK2B PC CASQ1 ITGB1 HRC MYH4 IGFBP3 TSC2 GSN MYH9 MYH8 TCAP AK1 FABP3 MYL6B ACTN3 MYBPH TNNT3 SGCA AKT2 TNNI1 MYOZ1 TNNI2 CSRP3 DMD COL3A1 CKMT2 RYR1 TNNT1 MYL2 SPEG

Column: 41598_2020_66902_MOESM3_ESM.xlsx-HALLMARK_EPITHELIAL_MESENCHYMAL-ID_HALLMARK_EPITHELIAL_MESENCHYMAL_TRANSITION_Name_epithelial_mesenchymal_transition; 41598_2020_66902_MOESM3_ESM.xlsx-HALLMARK_EPITHELIAL_MESENCHYMAL-Unnamed_1
Caption: MS IDO1 abundance identified an entirely different set of proteotypes (Fig. 4; Supplementary Dataset **3**)  Supplementary information 3
Genes (46): IGFBP3 ITGAV POSTN LGALS1 ANPEP EDIL3 COL3A1 TIMP1 ECM1 FN1 COMP COPA TNC PCOLCE TPM4 TFPI2 AREG COL5A1 ITGB1 P3H1 NNMT THBS2 COL5A3 FAP ITGA2 FBLN1 THBS1 ENO2 NOTCH2 SERPINE1 SPP1 CDH11 LOXL2 COL12A1 MEST PLOD2 PRSS2 SERPINH1 MMP14 ITGB3 CALU SFRP4 SGCG GJA1 PDLIM4 TGFBI

Column: 41598_2020_66902_MOESM3_ESM.xlsx-HALLMARK_ALLOGRAFT_REJECTION_1-ID_HALLMARK_ALLOGRAFT_REJECTION_Name_allograft_rejection; 41598_2020_66902_MOESM3_ESM.xlsx-HALLMARK_ALLOGRAFT_REJECTION_1-Unnamed_1
Caption: MS IDO1 abundance identified an entirely different set of proteotypes (Fig. 4; Supplementary Dataset **3**)  Supplementary information 3
Genes (25): HCLS1 ITGAL CSK STAT1 TAP1 B2M TAP2 HLA-E HLA-DRA IL16 HLA-G HLA-DMB IL18 LCK FYB1 HLA-A GBP2 LCP2 PTPRC PSMB10 WARS1 TAPBP GZMA MMP9 CXCL13

Column: 41598_2020_66902_MOESM3_ESM.xlsx-HALLMARK_COAGULATION_2-ID_HALLMARK_COAGULATION_Name_blood_coagulation_cascade; 41598_2020_66902_MOESM3_ESM.xlsx-HALLMARK_COAGULATION_2-Unnamed_1
Caption: MS IDO1 abundance identified an entirely different set of proteotypes (Fig. 4; Supplementary Dataset **3**)  Supplementary information 3
Genes (46): MMP11 FGG SERPINC1 GSN PLAU MMP2 S100A13 GDA APOC2 ITGB3 ARF4 F2 C3 SERPINE1 APOC1 SERPING1 PLG FGA C1R FYN TFPI2 C8G APOA1 C8B CPQ LAMP2 THBS1 DPP4 SERPINA1 FN1 MMP14 S100A1 COMP TIMP1 C9 CFB CFI ITIH1 PROS1 ITGA2 HRG ISCU KLKB1 CTSE C1S LEFTY2

Column: 41598_2020_66902_MOESM3_ESM.xlsx-HALLMARK_PROTEIN_SECRETION-ID_HALLMARK_PROTEIN_SECRETION_Name_protein_secretion; 41598_2020_66902_MOESM3_ESM.xlsx-HALLMARK_PROTEIN_SECRETION-Unnamed_1
Caption: MS IDO1 abundance identified an entirely different set of proteotypes (Fig. 4; Supplementary Dataset **3**)  Supplementary information 3
Genes (34): SCAMP1 RAB9A CLTC RER1 YKT6 AP2M1 LMAN1 ARF1 RPS6KA3 ARFIP1 LAMP2 CLTA RAB2A SCRN1 SEC24D SEC31A TMED10 MON2 GBF1 TOM1L1 COPB2 M6PR USO1 COG2 COPB1 COPE AP3S1 AP3B1 GLA DST CLN5 CD63 DNM1L VAMP3

Column: 41598_2020_66902_MOESM3_ESM.xlsx-HALLMARK_ANGIOGENESIS-ID_HALLMARK_ANGIOGENESIS_Name_blood_vessel_formation; 41598_2020_66902_MOESM3_ESM.xlsx-HALLMARK_ANGIOGENESIS-Unnamed_1
Caption: MS IDO1 abundance identified an entirely different set of proteotypes (Fig. 4; Supplementary Dataset **3**)  Supplementary information 3
Genes (11): STC1 COL3A1 SERPINA5 NRP1 SPP1 ITGAV TIMP1 LRPAP1 APP POSTN APOH

Column: 41598_2020_66902_MOESM3_ESM.xlsx-HALLMARK_G2M_CHECKPOINT_2-ID_HALLMARK_G2M_CHECKPOINT_Name_cell_cycle_progression_G2_M_checkpoint; 41598_2020_66902_MOESM3_ESM.xlsx-HALLMARK_G2M_CHECKPOINT_2-Unnamed_1
Caption: MS IDO1 abundance identified an entirely different set of proteotypes (Fig. 4; Supplementary Dataset **3**)  Supplementary information 3
Genes (41): UBE2C MKI67 DDX39A CDK1 ILF3 NASP LBR SMC1A STAG1 MCM2 TRA2B TMPO H2AZ1 PML UPF1 HMGN2 GSPT1 SRSF1 TPX2 NUP50 CUL3 PRP4K SMARCC1 H2BC12 RPA2 CDK4 TLE3 BUB3 H2AZ2 STMN1 HMGA1 PRC1 YTHDC1 SYNCRIP ATRX KIF11 SRSF10 RAD21 CDKN1B PDS5B MEIS1

Column: 41598_2020_66902_MOESM5_ESM.xlsx-Table_S7-Peptide_targets_for_PRM_MS_analyses
Caption: FFPE sections from 46 NSCLC specimens, for which we also generated RNA-Seq data (Table **S1**)  Supplementary information 5
Genes (10): ICOSLG LAG3 PDCD1LG2 CD40 VSIR CD274 HAVCR2 PDCD1 IDO1 TNFRSF18

Column: 41598_2020_66902_MOESM2_ESM.xlsx-HALLMARK_MYC_TARGETS_V1_1-ID_HALLMARK_MYC_TARGETS_V1_Name_MYC_targets_variant_1; 41598_2020_66902_MOESM2_ESM.xlsx-HALLMARK_MYC_TARGETS_V1_1-Unnamed_1
Caption: at higher or lower abundance in concert with PD-L1 level (Fig. 3B; Supplementary Dataset **2**)  Supplementary information 2
Genes (124): C1QBP U2AF1 RPL14 CCT4 MCM4 HNRNPU MCM5 BUB3 RPLP0 CCT2 HNRNPA1 PRPS2 SRSF1 TRA2B TCP1 KARS1 SNRPD2 CCT5 YWHAQ NOP16 ERH NCBP2 SRSF3 MCM2 RPS10 G3BP1 RFC4 SNRPD1 DEK PCNA MRPL23 EIF3B PSMD3 TRIM28 CCT7 POLE3 RPL22 PSMA1 NOLC1 UBE2E1 HSPD1 RAD23B SRPK1 RPS6 TARDBP PSMA2 GSPT1 HSPE1 RPL34 RAN PSMC6 DDX21 KPNA2 PSMD1 PSMA6 CSTF2 PRPF31 EIF2S2 RPS2 CLNS1A DUT DHX15 SNRPG RPS5 UBA2 EIF4A1 RRP9 NOP56 KPNB1 DDX18 SERBP1 IARS1 SET PSMD7 MCM7 RACK1 VBP1 FBL FAM120A PSMB2 HPRT1 SNRPA1 CNBP ABCE1 EIF3J IMPDH2 EIF1AX HNRNPR EIF4G2 PABPC4 RPL18 RPS3 EIF2S1 PPM1G HSP90AB1 CUL1 SNRPA NCBP1 RANBP1 MCM6 EPRS1 RUVBL2 SF3B3 PWP1 SNRPD3 CBX3 EEF1B2 XPO1 SF3A1 EIF4E SYNCRIP STARD7 EIF3D HNRNPA2B1 PA2G4 SRSF7 SSB POLD2 PSMA7 XPOT RRM1 HDAC2 PSMA4 PABPC1

Column: 41598_2020_66902_MOESM2_ESM.xlsx-HALLMARK_EPITHELIAL_MESENCHYMAL-ID_HALLMARK_EPITHELIAL_MESENCHYMAL_TRANSITION_Name_epithelial_mesenchymal_transition; 41598_2020_66902_MOESM2_ESM.xlsx-HALLMARK_EPITHELIAL_MESENCHYMAL-Unnamed_1
Caption: at higher or lower abundance in concert with PD-L1 level (Fig. 3B; Supplementary Dataset **2**)  Supplementary information 2
Genes (73): MEST DPYSL3 FLNA VIM CAP2 TAGLN SGCG THBS1 PCOLCE TIMP3 COL5A3 VCAN MFAP5 TPM4 LOX NNMT COL3A1 COL16A1 MMP2 LRP1 COL1A1 CALD1 PRSS2 PDGFRB COMP QSOX1 DCN MYL9 SFRP4 COL5A2 LUM SPARC FMOD EFEMP2 COL6A3 COL1A2 COL5A1 TPM1 PDLIM4 SERPINH1 ITGB3 FN1 TFPI2 THBS2 FAP EDIL3 LRRC15 CDH11 BGN SERPINE2 LAMC1 COL11A1 COL4A2 TGFBI ENO2 ACTA2 IGFBP2 MYLK FBN1 CADM1 FBLN1 SNTB1 ITGAV ITGA5 FERMT2 HTRA1 COL6A2 NT5E ANPEP LOXL2 FBLN5 THY1 TPM2

Column: 41598_2020_66902_MOESM2_ESM.xlsx-HALLMARK_COAGULATION_1-ID_HALLMARK_COAGULATION_Name_blood_coagulation_cascade; 41598_2020_66902_MOESM2_ESM.xlsx-HALLMARK_COAGULATION_1-Unnamed_1
Caption: at higher or lower abundance in concert with PD-L1 level (Fig. 3B; Supplementary Dataset **2**)  Supplementary information 2
Genes (50): SERPING1 SERPINA1 F12 LRP1 MMP11 MMP7 APOC2 S100A1 MMP8 ITIH1 THBS1 KLKB1 FBN1 CRIP2 CFB CPB2 ANG S100A13 HRG MST1 APOC1 FN1 LAMP2 TIMP3 SERPINC1 CFI FGG C9 MMP2 ITGB3 CSRP1 COMP PROS1 FGA F2 C1S C8A A2M CFH C3 HTRA1 PLG SPARC APOA1 C2 C8B TF TFPI2 C1R C8G

Column: 41598_2020_66902_MOESM2_ESM.xlsx-HALLMARK_MYOGENESIS_1-ID_HALLMARK_MYOGENESIS_Name_muscle_differentiation; 41598_2020_66902_MOESM2_ESM.xlsx-HALLMARK_MYOGENESIS_1-Unnamed_1
Caption: at higher or lower abundance in concert with PD-L1 level (Fig. 3B; Supplementary Dataset **2**)  Supplementary information 2
Genes (73): MAPK12 FHL1 CASQ2 SOD3 TAGLN CSRP3 ACTA1 MYBPH TPM3 TCAP MYOZ1 PTGIS DMD ITGB1 ACSL1 AK1 CKM HSPB2 MYH11 DTNA SPARC PDLIM7 COL6A2 CAMK2B TNNI2 MB AGL AEBP1 TNNT2 ABLIM1 CRYAB PICK1 GPX3 TNNI1 COL4A2 MYLK MYOM1 TNNC1 TNNC2 GSN MYL2 SPEG NCAM1 SPTAN1 TPM2 TNNT3 TSC2 MYO1C PKIA SGCA DES HRC MYL6B COL1A1 MYL4 ANKRD2 RYR1 ACTC1 CASQ1 NOS1 TNNT1 MYOM2 PYGM SGCG ACTN3 ACTN2 MYH4 COL3A1 SORBS3 COL6A3 NOTCH1 ENO3 CKB

Column: 41598_2020_66902_MOESM2_ESM.xlsx-HALLMARK_G2M_CHECKPOINT_1-ID_HALLMARK_G2M_CHECKPOINT_Name_cell_cycle_progression_G2_M_checkpoint; 41598_2020_66902_MOESM2_ESM.xlsx-HALLMARK_G2M_CHECKPOINT_1-Unnamed_1
Caption: at higher or lower abundance in concert with PD-L1 level (Fig. 3B; Supplementary Dataset **2**)  Supplementary information 2
Genes (48): PRP4K PRMT5 NASP MCM3 RPS6KA5 KPNA2 PAFAH1B1 MCM5 EWSR1 UCK2 ILF3 RAD23B TMPO SMAD3 HSPA8 NUP98 RAD21 G3BP1 XPO1 NUP50 TRA2B CHMP1A KPNB1 CDK1 SMC1A MCM6 LBR CUL1 UPF1 BUB3 MT2A MKI67 NUCLEOLIN SRSF1 HNRNPU KIF5B DDX39A TNPO2 MCM2 JPT1 PML UBE2C GSPT1 SYNCRIP KIF11 RBM14 TOP1 SMC2

Column: 41598_2020_66902_MOESM2_ESM.xlsx-HALLMARK_E2F_TARGETS-ID_HALLMARK_E2F_TARGETS_Name_cell_cycle_progression_E2F_targets; 41598_2020_66902_MOESM2_ESM.xlsx-HALLMARK_E2F_TARGETS-Unnamed_1
Caption: at higher or lower abundance in concert with PD-L1 level (Fig. 3B; Supplementary Dataset **2**)  Supplementary information 2
Genes (55): NOP56 GSPT1 PNN POLD1 DNMT1 TRIP13 TFRC MCM4 NUP205 RFC2 RFC3 ILF3 EIF2S1 RAN MCM6 XPO1 RANBP1 SMC1A SMC6 RAD21 RNASEH2A PA2G4 PAICS MCM7 CBX5 TRA2B NUP153 PCNA CDK1 RPA1 SRSF1 DDX39A MCM3 MCM2 PSIP1 KPNA2 MSH2 SYNCRIP TK1 DUT LBR SMC3 IPO7 CHEK2 TMPO CSE1L RAD50 MRE11 MKI67 DEK POLD2 NUP107 NASP MCM5 JPT1

Column: 41598_2020_66902_MOESM2_ESM.xlsx-HALLMARK_MYC_TARGETS_V2-ID_HALLMARK_MYC_TARGETS_V2_Name_MYC_targets_variant_2; 41598_2020_66902_MOESM2_ESM.xlsx-HALLMARK_MYC_TARGETS_V2-Unnamed_1
Caption: at higher or lower abundance in concert with PD-L1 level (Fig. 3B; Supplementary Dataset **2**)  Supplementary information 2
Genes (22): DDX18 IPO4 WDR43 PPAN NOP2 NDUFAF4 MCM5 HSPE1 TMEM97 RRP12 RRP9 PUS1 MRTO4 NOP56 NOP16 MCM4 SORD CBX3 PA2G4 FARSA MYBBP1A HK2

Column: 41598_2020_66902_MOESM2_ESM.xlsx-HALLMARK_APICAL_JUNCTION-ID_HALLMARK_APICAL_JUNCTION_Name_apical_junction_complex_consisting_of_adherens_and_tight_junctions; 41598_2020_66902_MOESM2_ESM.xlsx-HALLMARK_APICAL_JUNCTION-Unnamed_1
Caption: at higher or lower abundance in concert with PD-L1 level (Fig. 3B; Supplementary Dataset **2**)  Supplementary information 2
Genes (31): VCL INPPL1 ACTA1 MYH10 MYL12B MYL9 TGFBI PCDH1 KRT31 FLNC PARVA FBN1 ACTC1 ACTN2 ACTG1 MAPK13 THY1 ACTG2 NF2 CLDN11 VCAN MAPK11 ACTB HADH NFASC RSU1 EPB41L2 CDH11 THBS3 ADAM15 SPEG

Column: 41598_2020_66902_MOESM2_ESM.xlsx-HALLMARK_UNFOLDED_PROTEIN_RESPO-ID_HALLMARK_UNFOLDED_PROTEIN_RESPONSE_Name_unfolded_protein_response_ER_stress; 41598_2020_66902_MOESM2_ESM.xlsx-HALLMARK_UNFOLDED_PROTEIN_RESPO-Unnamed_1
Caption: at higher or lower abundance in concert with PD-L1 level (Fig. 3B; Supplementary Dataset **2**)  Supplementary information 2
Genes (39): EDC4 MTHFD2 KIF5B PSAT1 GEMIN4 EIF4EBP1 EXOSC4 NOP14 STC2 EIF4G1 HSPA9 EIF4A3 HSPA5 NOP56 EIF2S1 SRPRA IARS1 TUBB2A YWHAZ FUS RPS14 PREB CALR EXOSC2 IMP3 RRP9 KHSRP CNOT2 PDIA5 NOLC1 ASNS XPOT LSM4 EIF4A1 IFIT1 SKIC3 EIF4E EEF2 EIF4A2

Column: 41598_2020_66902_MOESM2_ESM.xlsx-HALLMARK_UV_RESPONSE_UP-ID_HALLMARK_UV_RESPONSE_UP_Name_UV_response_upregulated_genes; 41598_2020_66902_MOESM2_ESM.xlsx-HALLMARK_UV_RESPONSE_UP-Unnamed_1
Caption: at higher or lower abundance in concert with PD-L1 level (Fig. 3B; Supplementary Dataset **2**)  Supplementary information 2
Genes (32): NXF1 BAK1 SQSTM1 AP2S1 BSG RFC4 ASNS PPIF PRPF3 HLA-F PRKCD PSMC3 POLE3 LYN MRPL23 EIF2S3 DDX21 DNAJB1 FEN1 DNAJA1 TAP1 ABCB1 SIGMAR1 SLC25A4 TFRC HNRNPU PPAT MARK2 HSPA13 CDC5L STIP1 ATP6V1C1

Column: 41598_2020_66902_MOESM2_ESM.xlsx-HALLMARK_MTORC1_SIGNALING_1-ID_HALLMARK_MTORC1_SIGNALING_Name_mTORC1_signaling; 41598_2020_66902_MOESM2_ESM.xlsx-HALLMARK_MTORC1_SIGNALING_1-Unnamed_1
Caption: at higher or lower abundance in concert with PD-L1 level (Fig. 3B; Supplementary Dataset **2**)  Supplementary information 2
Genes (68): SQSTM1 SHMT2 HSPA9 MTHFD2 EEF1E1 ABCF2 GSK3B GSR G6PD TOMM40 PIK3R3 GPI TFRC STIP1 PSMC2 PSPH ITGB2 PSMA4 NUP205 DDX39A TXNRD1 RRM2 HSPE1 HPRT1 PDK1 UCHL5 NIBAN1 CACYBP RPN1 HK2 PSMD13 HSPA5 NAMPT RPA1 MCM4 GOT1 PITPNB ASNS UBE2D3 TCEA1 PSMD12 TBK1 PRDX1 SLC1A5 PSMA3 EIF2S2 PSME3 WARS1 DHCR7 CALR PSAT1 ACACA GCLC PSMC6 MCM2 EPRS1 GMPS SORD TMEM97 RRP9 HSPD1 NMT1 ME1 CTSC NHERF1 ACLY CORO1A CD9

Column: 41598_2020_66902_MOESM2_ESM.xlsx-HALLMARK_DNA_REPAIR-ID_HALLMARK_DNA_REPAIR_Name_DNA_repair; 41598_2020_66902_MOESM2_ESM.xlsx-HALLMARK_DNA_REPAIR-Unnamed_1
Caption: at higher or lower abundance in concert with PD-L1 level (Fig. 3B; Supplementary Dataset **2**)  Supplementary information 2
Genes (42): EIF1B RNMT SUPT4H1 RFC3 SSRP1 RFC5 AAAS CETN2 SF3A3 NELFCD CDA CMPK2 NELFE ERCC2 GTF2B IMPDH2 SUPT5H MRPL40 POLR2E SURF1 RFC4 NELFB ALYREF DUT ADRM1 ITPA RAE1 PCNA UMPS HCLS1 FEN1 NCBP2 NT5C POLD1 HPRT1 GTF2F1 SRSF6 UPF3B RFC2 EDF1 SEC61A1 RBX1

Column: 41598_2020_66902_MOESM2_ESM.xlsx-HALLMARK_INTERFERON_GAMMA_RESPO-ID_HALLMARK_INTERFERON_GAMMA_RESPONSE_Name_interferon_gamma_response; 41598_2020_66902_MOESM2_ESM.xlsx-HALLMARK_INTERFERON_GAMMA_RESPO-Unnamed_1
Caption: at higher or lower abundance in concert with PD-L1 level (Fig. 3B; Supplementary Dataset **2**)  Supplementary information 2
Genes (63): TAPBP B2M SAMD9L LAP3 FCGR1A TRIM25 PTPN6 SOD2 EIF2AK2 TAP1 STAT1 PSMB9 IFIT2 LCP2 RIGI IRF9 HLA-B NAMPT TNFAIP2 PARP12 GZMA IFI44L TRAFD1 MTHFD2 ADAR ICAM1 RNF213 PSME2 PSMA2 PML PSMB2 WARS1 TRIM21 CASP4 SAMHD1 IFIT3 MX1 DDX60 MT2A PFKP CMPK2 PARP14 MYD88 OAS3 NUP93 IFI35 NMI TRIM26 TOR1B ISG15 GBP6 HELZ2 IFIT1 ISOC1 HLA-A PSMA3 RBCK1 ST3GAL5 PNPT1 MX2 CASP1 UBE2L6 OAS2

Column: 41598_2020_66902_MOESM2_ESM.xlsx-HALLMARK_INTERFERON_ALPHA_RESPO-ID_HALLMARK_INTERFERON_ALPHA_RESPONSE_Name_interferon_alpha_response; 41598_2020_66902_MOESM2_ESM.xlsx-HALLMARK_INTERFERON_ALPHA_RESPO-Unnamed_1
Caption: at higher or lower abundance in concert with PD-L1 level (Fig. 3B; Supplementary Dataset **2**)  Supplementary information 2
Genes (42): PARP12 TRAFD1 NMI ISG20 IFI44L PSME2 TRIM25 PARP14 UBE2L6 MX1 IRF9 HELZ2 PNPT1 OAS1 TRIM21 DDX60 PSME1 LAP3 ADAR IFI35 OGFR IFIT2 WARS1 PARP9 CMPK2 CASP1 B2M HERC6 TRIM26 IFIT3 UBA7 ISG15 HLA-C NUB1 EIF2AK2 SAMD9L TAP1 PSMB8 MOV10 SAMD9 PSMB9 PSMA3

Column: 41598_2020_66902_MOESM2_ESM.xlsx-HALLMARK_TNFA_SIGNALING_VIA_NFK-ID_HALLMARK_TNFA_SIGNALING_VIA_NFKB_Name_TNFA_signaling_via_NF_B; 41598_2020_66902_MOESM2_ESM.xlsx-HALLMARK_TNFA_SIGNALING_VIA_NFK-Unnamed_1
Caption: at higher or lower abundance in concert with PD-L1 level (Fig. 3B; Supplementary Dataset **2**)  Supplementary information 2
Genes (19): RIGI TUBB2A PLAUR NAMPT SERPINB8 PTPRE EIF1 JAG1 REL SMAD3 SQSTM1 KYNU TNFAIP2 ABCA1 PLAU TANK TAP1 ATP2B1 IFIT2

Column: 41598_2020_66902_MOESM2_ESM.xlsx-HALLMARK_REACTIVE_OXIGEN_SPECIE-ID_HALLMARK_REACTIVE_OXIGEN_SPECIES_PATHWAY_Name_reactive_oxygen_species_pathway; 41598_2020_66902_MOESM2_ESM.xlsx-HALLMARK_REACTIVE_OXIGEN_SPECIE-Unnamed_1
Caption: at higher or lower abundance in concert with PD-L1 level (Fig. 3B; Supplementary Dataset **2**)  Supplementary information 2
Genes (19): PRDX1 SOD2 TXNRD2 GCLM PTPA G6PD PDLIM1 SRXN1 GCLC TXN NQO1 FES PFKP ABCC1 STK25 GSR ERCC2 PRDX6 TXNRD1

Column: 41598_2020_66902_MOESM2_ESM.xlsx-HALLMARK_ALLOGRAFT_REJECTION-ID_HALLMARK_ALLOGRAFT_REJECTION_Name_allograft_rejection; 41598_2020_66902_MOESM2_ESM.xlsx-HALLMARK_ALLOGRAFT_REJECTION-Unnamed_1
Caption: at higher or lower abundance in concert with PD-L1 level (Fig. 3B; Supplementary Dataset **2**)  Supplementary information 2
Genes (42): GZMA ABI1 RPL9 LCK LCP2 AKT1 EIF5A NCF4 HLA-A B2M EIF3D STAT1 WARS1 ZAP70 CTSS PTPRC ICAM1 FGR EIF4G3 RPS3A DARS1 WAS EIF3A EIF3J TAP1 ITGAL EGFR NOS2 UBE2D1 AARS1 HCLS1 BCL10 PTPN6 TAPBP CD3D RARS1 RPS19 TAP2 LYN ABCE1 ITGB2 CSK
